Gene lists read by software from the paper's tables and supplementary files (Rummagene). Names were converted to human gene symbols, whatever the organism studied; row order is not kept.

Genes (133): ACOT2, ACSF3, ANXA11, ASPNAT, ATXN7L3, BBS12, BBS7, C1orf115, C3orf80, CA13, CASP5, CCL19, CCL20, CCL8, CD300E, CDK2, CEP152, CFAP206, CHIT1, CHORDC1, CISH, CLDN1, CSF2, CXCL6, DDX52, DLL4, DNAJB13, EDN1, EVC2, FAM111A, FAM124A, FAM177A1, FGF2, FGFR1OP2, FNDC10, FZD7, GK5, GM2A, GTF2E2, HBA1, HBA2, HBG1, HBG2, HDHD5, HECW2, HHLA2, HPSE, HYCC1, IFT81, IGFN1, IL12B, IL19, IL23A, IL2RA, IL6, INHBA, JRKL, KANSL1L, KCNJ15, KLC2, KRCC1, KTN1, LOXL2, MAPRE3, MCFD2, MCTP2, MMP8, MPND, MYEOV, NAGLU, NAMPT, NEK11, NKX3-1, NME7, NOD2, NT5E, OSM, OTOF, P3H2, PF4, PGAP3, PHTF1, PID1, PLCB4, PLEKHN1, PLXNB1, PPBP, PPM1H, PRDM8, PROCR, PRXL2B, PTGES, PTGS2, PVALB, R3HCC1, RASEF, RETN, RUBCNL, RYR1, S100A12, SCARF2, SDCCAG8, SERPINA9, SERPINB7, SERPINB9, SGK1, SLC25A39, SLC25A43, SLC45A1, SMO, SMPDL3A, SNX25, SOX13, SOX5, SPARC, STAC, STX1A, TEFM, TGFA, TIA1, TMEM54, TMPRSS9, TSPAN33, TTLL7, TYRO3, VCAN, VEGFA, VWCE, WASF1, ZDHHC13, ZDHHC2, ZNF414, ZNF654
Column: DataSheet2.XLSX-61-SLC25A37
Caption: Click here for additional data file

Genes (42): ABR, ANP32E, ARF4, BAMBI, BCL11B, CCN1, CCND1, CCND2, CIRBP, CLIP1, CMIP, CNTN1, DLK1, ENC1, FGD4, FZD2, GLI3, HAS2, HS6ST2, HSPA2, IGDCC3, INSIG1, KHDRBS3, LRRN3, MAP2, MID1IP1, NEFM, NTM, ORC6, PAX6, PDZD4, PIK3R1, POU3F2, RGMA, RIPOR2, S100A10, SERPINE2, TAFA5, TCEAL7, TIMM17B, WSCD1, XKR4
Column: DataSheet4.XLSX-1-KCNMA1
Caption: Click here for additional data file

Genes (152): ACTC1, ADAMTS1, ADAMTS12, ADARB2, AEN, ALCAM, ALG10B, ANTXR1, ANXA2, APBA2, APOBEC3C, ARHGAP8, ATF5, ATP10B, ATP1A2, ATP1A3, ATP9A, BAIAP2L1, BTG2, CACNA1I, CALCRL, CAV1, CD109, CDH6, CDKN1A, CDT1, CEBPA, CENPN, CHODL, CLDN19, CMIP, COL25A1, COL5A1, CYP26A1, CYP27A1, CYTL1, DACT2, DHRS3, DOP1B, DTL, DTX3L, ECE1, EFHD2, EMB, EMILIN3, ENPP1, FAS, FBLN1, FBLN2, FCHO1, FKBP4, FOSL1, FZD4, GAS1, GDF15, GINS4, GPX1, GPX8, GRIN2D, GUCA1A, HAS2, HGSNAT, IGDCC3, IMPA2, INPP5D, ITIH5, ITPR1, JAK3, KHDRBS3, KIF18A, KLHL4, KNDC1, L1TD1, LHFPL6, LIMA1, MAN2B1, MCF2L, MCM7, MEGF10, MME, MT2A, MTHFD2, MYADM, MYCN, NAV2, NGFR, NKAIN1, NRXN1, ORC6, P4HA2, PARP14, PARP9, PCDH18, PDGFRA, PGF, PHLDA3, PHYHIP, PI15, PKIB, PLA2G3, PLCB1, PLIN2, PNO1, PON2, POU3F1, PPP1R14A, PREX2, PTP4A1, RCN3, RGS5, RHBDL3, ROR2, RPL13A, RPL28, RUMY3, S1PR3, SALL3, SAMD5, SERTAD3, SH3BP1, SH3D19, SKA2, SLC7A11, SLC7A2, SLFN12, SMOC2, SNAI1, SRGAP3, STEAP3, STK32B, SYN3, SYT7, TCEAL5, TEAD4, TESK2, TFPI, TGFBI, TLN1, TNFRSF10D, TP53, TRIM22, TRIM9, TRPV4, TSHZ3, TSTD1, TUB, VGLL3, WWC1, XKR4, YAP1, ZCCHC24, ZNF578
Column: DataSheet4.XLSX-2-LDLRAP1
Caption: Click here for additional data file

Genes (27): BOC, CHCHD2, CMIP, CRABP2, EPHA4, FGF12, FGF14, FRZB, GABRB1, GREB1L, H2AJ, HAS2, HMGA1, HOXA2, HOXB2, IGDCC3, IRX2, KHDRBS3, NOVA1, ORC6, QPRT, SNX10, SOX3, SQLE, TMEFF2, TYW3, XKR4
Column: DataSheet4.XLSX-3-LGR5
Caption: Click here for additional data file

Genes (274): AARS1, ABCE1, ACKR3, ACOT11, ACOT7, ACTA1, ACTC1, ACTR3, ADAM23, ADAMTS6, ADAMTS7, AFAP1, AGAP9, AGBL5, ALCAM, ALDH1A3, ALG10B, ANXA2, APOBEC3B, APOBEC3C, APOBEC3G, ARAP3, ARFGEF3, ARHGAP8, ARID3A, ARL13B, ARRDC4, ARSL, ATP10B, ATP10D, ATP13A2, ATP6V0E2, ATP8B3, AZIN1, BCL2L2, BCLAF1, BCS1L, BEX2, BOK, BTG2, C1QTNF4, C3orf38, C5, CA11, CACNG8, CADPS, CAMKK1, CASP3, CASZ1, CBLC, CCDC47, CCDC88B, CCDC91, CCND1, CD74, CD79B, CDC25B, CDC42EP5, CDH3, CEBPA, CHAF1B, CHORDC1, CKB, CLN5, CLU, CNTNAP1, CNTNAP3B, COL5A1, COL9A3, CRISPLD2, CSRNP1, CYBA, DAAM1, DAG1, DAPK1, DDX18, DGKK, DHTKD1, DLK1, DNAJA1, DOCK9, DTX3L, ECSIT, EEF1D, EEIG2, EFHD2, EHD2, EIF1, EIF4G2, EMILIN3, EML2, ENC1, EPB41L3, EPC2, EPS8L1, ESYT1, ETV4, EXOC6, FAM111A, FAM168B, FDXR, FKBP4, FOXO1, GALNT6, GAS1, GBGT1, GCNT1, GDF15, GEM, GFPT2, GLDC, GMIP, GPC1, GPRIN1, GPX8, GRIP1, GTF3C4, H2AC25, HEMK1, HGSNAT, HK1, HRH2, HRK, HS6ST2, HSPA2, HSPB8, IFIH1, IFITM1, IGDCC3, IGSF1, INA, INSR, IRF2, IRS1, KANK1, KAZN, KCNMA1, KCNN1, KIF13B, KIF21A, KLHL21, KRT19, L1TD1, LARP1, LGALS3BP, LIMA1, LIN28B, LIX1, LRRC4, LSG1, MAN2B1, MAP2K4, MAP4K5, MEST, MMP15, MMP17, MOV10, MTHFD2, MTSS1, MVD, MXRA8, MYCN, NECAB1, NKAIN1, NLGN4X, NPAS4, NR3C1, NT5E, NUCKS1, NYNRIN, OFD1, OLIG3, OSBPL3, PALM2AKAP2, PBXIP1, PCDHGB4, PCDHGC3, PCDHGC4, PCMTD1, PDGFRA, PDIA4, PDLIM2, PEX6, PHLDB3, PIGA, PIGT, PIK3R1, PIM2, PLCB1, PLEKHG4B, PLK2, PORCN, PPP4R1, PRKCA, PRPF19, PTGES, PTP4A1, PTPN1, QSER1, RAB11FIP4, RAB18, RASGEF1A, RCN3, RGMA, RHOU, RND3, RRAS2, RRP36, RSPO3, RWDD2B, S100A6, SBF2, SCARF1, SEMA4F, SFXN2, SHC3, SLC12A2, SLC13A4, SLC16A2, SLC24A3, SLC7A1, SLC7A11, SLC9A8, SMC1A, SMOC2, SNCAIP, SOAT1, SORCS1, SPART, SPATA13, SPATA18, SPATS2L, SPEG, SPOCK1, SRSF1, STAMBPL1, STC2, STEAP3, SULT1A1, SYCP2L, SYNGR1, SYT11, TBC1D15, TBC1D4, THNSL2, THRB, TLCD4, TMEM187, TMTC1, TMX4, TNFRSF1B, TOB1, TOP1MT, TP53BP2, TPM4, TRAPPC6A, TRIM2, TRIP10, TSTD1, TTC9, TUB, TWSG1, UBE2J1, UNC93B1, URB1, VAMP2, VSIG10L, VSNL1, WWC2, XKR4, ZMPSTE24, ZNF215, ZNF439, ZNF578
Column: DataSheet4.XLSX-4-LDLRAP1
Caption: Click here for additional data file

Genes (24): AK3, BIRC5, CCND1, CHCHD2, DLK1, DTYMK, DYNC1I1, ENC1, GNPDA1, GSTA4, HMGA1, HS6ST2, IGDCC3, IRX2, JUN, KCNMA1, KLF6, PIK3R1, RGMA, TCEAL2, UNC5A, XKR4, ZBED11, ZCCHC12
Column: DataSheet4.XLSX-5-HSPA2
Caption: Click here for additional data file

Genes (111): ACTC1, ADA2, ALCAM, ALG10B, ALPK2, AMIGO2, ANXA2, APLP1, APOBEC3C, ARHGAP8, ATP10B, BLCAP, BTG2, CASP7, CDC14A, CEBPA, CHCHD2, CHRNA5, COL14A1, COL2A1, COL4A5, COL5A1, COLEC12, DTX3L, EDA2R, EFHD2, EGFL7, ELAPOR2, EMILIN3, EPHB4, FAIM2, FBXL7, FCGRT, FIBIN, FKBP4, FN1, FSIP2, GAS1, GDF15, GPR160, GPX8, H2AX, HGSNAT, HMGA1, HOXA3, HOXB4, HOXB8, IGDCC3, ILDR2, IRAK1, IRX2, ITGA5, KCTD12, L1TD1, LDLRAP1, LGI2, LIMA1, LRRC2, LUZP2, MAN2B1, MCM2, MGAT4A, MPPED1, MT1X, MTHFD2, MYCN, NACC2, NDUFA1, NIPAL2, NKAIN1, NOL6, OAF, OLFML2B, PCDHA3, PDE4D, PDGFRA, PER1, PGM5, PKIA, PLCB1, PLD6, POLE, POU2F2, PPP1R13L, PROX1, PTCHD4, PTP4A1, RCN3, RND2, RPL39, SALL4, SCD5, SEMA7A, SESN1, SIX1, SLC7A11, SMOC2, SOCS2, STEAP3, STK17B, THY1, TRPC5, TSTD1, TTC9C, TUB, USP49, WWTR1, XKR4, ZMAT3, ZNF578, ZNF717
Column: DataSheet4.XLSX-6-HOXB6
Caption: Click here for additional data file

Genes (1273): AASDH, ABCA2, ABCA5, ABCB10, ABCD4, ABHD3, ACACA, ACADM, ACAP3, ACBD6, ACER3, ACO1, ACTR2, ACVR1C, ACYP2, ADAM22, ADAMTS19, ADARB1, ADARB2, ADCY1, ADGRB3, ADGRL1, ADK, AFF3, AFTPH, AGBL4, AGTPBP1, AHCYL2, AHI1, AKAP1, AKAP11, AKAP6, AKAP7, AKAP9, ALCAM, ALDH5A1, ALS2, AMER2, ANAPC1, ANK2, ANKAR, ANKMY1, ANKRD11, ANKRD12, ANKRD13A, ANKRD17, ANKRD18A, ANKRD26, ANKRD28, ANKRD34B, ANKRD36, ANKRD36B, ANKRD36C, ANKS3, ANOS1, AP1G2, AP2B1, APC, APLP2, APOE, APOO, APPL2, ARAP2, ARFGEF2, ARFIP1, ARGLU1, ARHGAP20, ARHGAP24, ARHGEF11, ARK2C, ARL6, ARMCX4, ARPP21, ARSB, ARSG, ASNS, ATF6B, ATF7IP2, ATG12, ATG2B, ATP10D, ATP1B1, ATP1B3, ATP2A2, ATP2B2, ATP2B3, ATP5IF1, ATP5MJ, ATP6V1H, ATP9B, ATR, ATRNL1, ATXN2L, AVIL, B3GLCT, BABAM2, BACH2, BAIAP2L2, BAIAP3, BBOF1, BCCIP, BCKDHB, BCL11A, BCL11B, BCLAF1, BCLAF3, BDH1, BDP1, BEND6, BEX2, BEX3, BEX4, BICC1, BIRC6, BLTP1, BOD1L1, BRD10, BRINP2, BRINP3, BRWD1, BTBD8, BZW2, C11orf58, C1orf159, C1orf21, C2CD5, C8orf34, C9orf153, C9orf72, CACNA1B, CACNA2D3, CACNG2, CACNG3, CACNG4, CADM1, CADM2, CADPS, CALB1, CALM1, CAMK2A, CAPN7, CAPRIN2, CASK, CASTOR2, CBL, CBR4, CC2D2A, CCDC14, CCDC171, CCDC191, CCDC6, CCDC66, CCDC7, CCDC82, CCDC88A, CCDC91, CCDC92, CCND3, CCPG1, CCSER1, CCSER2, CD163L1, CD200, CDC42BPA, CDH11, CDH12, CDH18, CDH20, CDH4, CDH7, CDH8, CDH9, CDK14, CDKL2, CDON, CEBPZ, CELF2, CENPP, CEP162, CEP57, CEP68, CEP83, CES4A, CFAP161, CFAP221, CFAP61, CHD6, CHD8, CHD9, CHKA, CHL1, CHN1, CHPT1, CHRM3, CHSY3, CLEC2L, CLINT1, CLIP2, CLMN, CLOCK, CLTC, CLVS2, CMC2, CMIP, CMTM8, CNKSR2, CNNM1, CNR1, CNTLN, CNTN3, CNTN5, CNTNAP3, CNTNAP3B, CNTNAP5, CNTRL, COA1, COG5, COG6, COL19A1, COLQ, COP1, COPA, COPB2, COPG2, COQ8A, CORO6, COX7C, CPLANE1, CPNE8, CRB1, CSAD, CSMD1, CSMD3, CST3, CTTNBP2, CWC27, CXXC4, CYFIP1, CYFIP2, CYP4V2, CYRIA, DAAM1, DAB1, DACH1, DACH2, DARS1, DCAF10, DCLK1, DCX, DDX1, DDX18, DDX24, DDX5, DDX50, DECR1, DENND1B, DGKB, DGKG, DGKH, DGKI, DHDDS, DHFR, DHX29, DHX36, DIAPH2, DKK3, DLC1, DLEU7, DLG1, DLG2, DLGAP2, DMXL1, DNAH9, DNAJB14, DNAJB2, DNAJC1, DNAJC10, DNAJC13, DNAJC24, DNM1L, DOCK11, DOCK3, DOK6, DPH6, DPY19L2, DPYD, DSCAM, DST, DSTN, DTWD2, DYM, DYNC1I2, DYNC2H1, DYNC2I1, DYNC2LI1, DZIP3, E2F3, ECHDC2, ECI2, EFCAB6, EFNA5, EGFR, EHBP1, EID1, EIF2AK4, EIF4A2, EIF4B, EIF4G3, EIF5, ELAPOR2, ELF2, ELOVL6, ELP4, EML1, EML5, EML6, ENOSF1, ENTPD3, ENTREP2, EPB41, EPB41L5, EPHA3, EPHA4, EPHA5, EPHA6, ERCC6L2, ERCC8, ERICH1, ERO1B, ESCO1, ESF1, ESRRG, ESYT2, ETFA, ETFDH, ETV6, EXOC1, EXOC2, EXOC4, EXOC6, EXOG, EXOSC10, EXT1, EXT2, EYA3, FAF1, FAIM2, FAM120A, FAM120B, FAM135B, FAM169A, FAM184A, FAM228B, FAM78B, FANCM, FARP1, FASTKD1, FBXL13, FBXL17, FBXL4, FBXL5, FBXO22, FCHSD2, FER, FERRY3, FEZ2, FGF12, FGF9, FKTN, FLRT2, FLVCR1, FMNL2, FNDC3A, FNIP2, FOCAD, FOXN3, FOXP1, FOXRED1, FRA10AC1, FRAS1, FRMD4A, FRMD4B, FRMPD1, FRRS1L, FRY, FSTL5, FTH1, FTL, FUT9, FYRD1, GAB1, GABARAPL1, GABRA2, GABRA4, GABRB2, GAD1, GAK, GALNT1, GALNT11, GALNT13, GALNT18, GALNTL6, GAP43, GAPDH, GCC2, GFAP, GIT1, GLCCI1, GLMN, GLRA2, GLRA3, GLT1D1, GNG4, GNL1, GOLGA4, GOLGA8A, GOLGA8B, GOLGB1, GOLT1B, GOT1, GPALPP1, GPATCH2, GPATCH2L, GPATCH8, GPC6, GPCPD1, GPHN, GPLD1, GPM6A, GPR137C, GPR88, GRAMD1B, GRB10, GREB1, GREB1L, GREM2, GRIA1, GRIA2, GRIA3, GRID1, GRIK2, GRIK3, GRIK4, GRIN1, GRIN2A, GRIN2B, GRK5, GRM3, GRM8, GSK3B, GSKIP, GSTA4, GTF2H2C, GUCY1A2, GULP1, H1-10, H3-3B, HCN1, HDAC8, HDX, HEATR3, HECTD2, HECW1, HECW2, HERC1, HERC2, HIBADH, HLTF, HMGCLL1, HMGCR, HMGN1, HMGN3, HMGXB4, HNRNPDL, HNRNPL, HNRNPR, HOMER1, HOOK3, HPCA, HRH2, HS6ST2, HS6ST3, HSD17B12, HSP90AA1, HSP90AB1, HSP90B1, HSPH1, HTR1E, HUNK, HUS1, IARS1, IBTK, ICA1, ICA1L, ICE1, IFT54, IGF2R, IL1RAPL1, IL6ST, IMMT, INF2, INO80D, INPP4A, INPP5F, INTU, INVS, IPMK, IQCJ-SCHIP1, IRAK1BP1, IREB2, ITFG1, JAK2, JAKMIP2, JAZF1, JMJD1C, JPH4, KANSL3, KCNAB1, KCNB1, KCNB2, KCNH7, KCNIP4, KCNJ6, KCNMB4, KCTD16, KHDC4, KHDRBS2, KIAA0319L, KIAA0586, KIAA0825, KIAA0930, KIAA1217, KIAA1328, KIAA1549L, KIF21A, KIF2A, KIF9, KIFAP3, KIN, KLF12, KLHL13, KLHL23, KLHL28, KMT5B, KNDC1, KPNB1, KRIT1, KTN1, L2HGDH, L3MBTL4, LANCL2, LARP1B, LARS2, LCOR, LDAH, LDB2, LDHA, LDLRAD4, LENG8, LEPR, LIMCH1, LIN52, LIN7A, LINGO1, LINGO2, LMBRD1, LMF1, LMO3, LMTK1, LONP2, LONRF1, LPGAT1, LPIN1, LPP, LRFN5, LRP6, LRRC1, LRRC39, LRRC49, LRRC7, LRRC9, LRRTM3, LYPLAL1, LYST, LZTS3, MACO1, MAEA, MAGI1, MAGI2, MALT1, MAN1A2, MAN1C1, MAP3K2, MAP3K4, MAP4, MAPDA, MAPK1, MAPK8, MAPK8IP2, MAPRE2, MARCHF4, MARCHF7, MARK1, MATCAP1, MAX, MBD5, MBNL2, MBOAT2, MBOAT7, MBTPS1, MCF2L2, MCTP1, MCU, MDGA2, MDH1, ME1, ME2, ME3, MECR, MED12L, METTL6, MFAP3, MGAT4C, MGMT, MGST3, MIA2, MIA3, MIB1, MICU1, MICU2, MICU3, MINDY3, MIPOL1, MLF1, MLH3, MLLT10, MMD2, MMP16, MOB3B, MOBP, MON2, MPC1, MPDZ, MPHOSPH8, MRPS16, MRPS25, MSH2, MSH3, MT-ATP6, MT-ATP8, MT-CO1, MT-CO2, MT-CO3, MT-CYB, MT-ND1, MT-ND2, MT-ND3, MT-ND4, MT-ND4L, MT-ND5, MTCL1, MTDH, MTERF1, MTERF4, MTHFD1L, MTIF3, MTMR1, MTMR4, MTOR, MTR, MTREX, MTUS2, MTX2, MYCBP2, MYO9A, MYRIP, MZF1, N4BP1, NAA15, NAA16, NAA35, NAALAD2, NAALADL2, NAGPA, NALF1, NAP1L1, NAP1L4, NAV2, NAV3, NBEA, NBPF1, NCAPD3, NCBP3, NCOA2, NCOA5, NDEL1, NDRG2, NDUFAF5, NECAB1, NEGR1, NEK1, NEK10, NEK11, NEK9, NELL2, NETO1, NEXMIF, NF1, NFE2L2, NFRKB, NFX1, NHS, NIN, NINL, NIPBL, NKAIN2, NKTR, NLGN1, NLGN4X, NLK, NMD3, NMNAT3, NMRK1, NOPCHAP1, NOS1, NOXA1, NPAS3, NPEPPS, NQO2, NRCAM, NRDC, NRG1, NRG2, NRSN1, NRXN3, NSD3, NSF, NSMAF, NSMCE2, NTM, NTRK2, NUDT5, NUP54, NUS1, ODR4, OGA, OLA1, OPCML, ORC2, ORC3, OSBPL6, OSBPL8, OSGEP, OTOF, OTUD4, OXR1, P4HTM, PAAF1, PAK3, PAK5, PAM, PANK3, PAPSS1, PARP1, PARP8, PATJ, PAXBP1, PBX1, PCBP3, PCCA, PCDH7, PCDH9, PCGF5, PCM1, PCMTD1, PCNX1, PCNX2, PCNX4, PCP4, PCSK2, PDCD6IP, PDCD7, PDE10A, PDE1C, PDE3B, PDE4B, PDE4DIP, PDE5A, PDE7A, PDE7B, PDE8A, PDIA6, PDXDC1, PDXK, PDZD2, PEBP1, PEX1, PGP, PHC1, PHF14, PHIP, PHKB, PHYKPL, PIAS2, PIBF1, PID1, PIGB, PIK3C2A, PILRB, PITPNC1, PITRM1, PJA2, PKIA, PKN2, PKP4, PLAGL1, PLCB1, PLCB4, PLCG2, PLEKHA5, PLGLB1, PLPPR1, PLPPR4, PLXDC2, PLXNB1, PLXNC1, PMM2, PMS1, PNISR, PNMA2, PNN, POGZ, PPARGC1B, PPFIA2, PPFIA3, PPIA, PPIP5K2, PPM1B, PPM1L, PPME1, PPP1R12B, PPP1R16B, PPP1R3E, PPP1R9A, PRKACB, PRKD1, PRMT2, PRMT9, PRNP, PRP4K, PRPF40B, PRR16, PSAP, PSMA1, PSMD1, PSME4, PSMF1, PTCD3, PTGES3, PTK2, PTOV1, PTPDC1, PTPN18, PTPN2, PTPN4, PTPRD, PTPRE, PTPRG, PTPRK, PTPRM, PTPRO, PTPRT, PUM3, PUS7L, PWWP2A, QRICH2, R3HDM1, RAB11A, RAB27A, RAB28, RAB3C, RAB3GAP2, RAB6A, RALGAPA1, RALGAPB, RALGPS2, RALYL, RANGAP1, RAP1GAP, RAP1GDS1, RAPGEF3, RARB, RASA2, RASAL2, RASGEF1B, RASGRF2, RBFOX1, RBFOX2, RBM25, RBM39, RBM41, RBMS1, RBMS3, RBMX, RCOR3, RDX, REL, REPS1, REV3L, RFLNA, RFX7, RGS11, RGS17, RGS6, RHBDD2, RHEB, RHOBTB3, RHOQ, RIC3, RIC8B, RICTOR, RIMKLB, RIMS1, RIMS2, RIT2, RMDN2, RNF130, RNF149, RNF150, RNF175, RNF180, RNF220, RNH1, RNMT, RNPC3, ROBO1, ROBO2, RORA, RPAP2, RPGRIP1L, RPL14, RPL15, RPL30, RPL31, RPL37, RPS23, RPS24, RPS6KA2, RPS6KA5, RPS6KC1, RSRP1, RTF1, RTN4, RUNDC3B, RYR2, SAMD12, SAMD5, SANBR, SARAF, SASH1, SAT1, SAT2, SBF2, SCAF11, SCAPER, SCFD2, SCGB2B2, SCLT1, SCMH1, SCN3A, SDF4, SEC22A, SEC23IP, SEC24B, SEC31A, SECISBP2, SEMA3A, SEMA5B, SEMA6A, SEMA6D, SENP5, SENP7, SERINC1, SESN1, SETBP1, SETD2, SETX, SEZ6L, SFMBT2, SGCD, SGIP1, SH3BGRL, SH3YL1, SHC3, SHISA9, SHPRH, SHTN1, SIK3, SIL1, SIPA1L1, SLC12A5, SLC12A8, SLC16A10, SLC1A1, SLC22A15, SLC24A2, SLC25A12, SLC25A36, SLC25A37, SLC27A6, SLC2A13, SLC30A10, SLC30A9, SLC35D4, SLC35F1, SLC35F4, SLC36A4, SLC37A1, SLC4A4, SLC4A8, SLC7A11, SLC7A8, SLC8A1, SLC8A3, SLC9D1, SLCO3A1, SLCO5A1, SLIT2, SMARCA2, SMC6, SMCHD1, SMYD3, SNAP25, SNAP91, SNCA, SNRNP70, SNTG2, SNX32, SON, SORBS1, SORBS2, SOS1, SPAG1, SPART, SPATA6, SPEF2, SPG11, SPIDR, SPIN1, SPOCK1, SPOCK3, SRSF11, SRSF4, SRSF5, SRSF7, SS18L1, ST18, ST3GAL5, ST3GAL6, ST8SIA5, STARD4, STAT4, STAU2, STMN2, STMN3, STRBP, STXBP1, STXBP5, STXBP5L, STXBP6, SUB1, SUCO, SULT4A1, SUMF1, SUPT3H, SUPT7L, SUSD4, SYBU, SYCE1, SYN2, SYNDIG1, SYNPR, SYT1, SYT14, SYT16, TACR1, TAF1D, TANC2, TANK, TARBP1, TATDN3, TBC1D1, TBC1D22A, TBC1D31, TBC1D4, TBCD, TBCK, TCAF1, TCAIM, TCERG1, TCF25, TCF4, TCTN1, TDRP, TEFM, TENM1, TENM2, TENM4, TENT2, TERF1, TERF2IP, TET2, TEX15, TFG, THOC1, THRB, THSD4, THSD7A, TIMM23B, TIMP3, TLE4, TLK1, TLL1, TM9SF3, TMCC1, TMEM132B, TMEM132C, TMEM132D, TMEM168, TMEM232, TMEM260, TMEM64, TMEM74B, TMOD2, TMSB4X, TMTC2, TMTC3, TNIK, TNRC6A, TOGARAM1, TOGARAM2, TOM1L1, TOR1AIP2, TP53BP1, TPCN2, TPM3, TPT1, TRAF5, TRAK2, TRANK1, TRAPPC12, TRAPPC13, TRIM9, TRIO, TRIP11, TRMT11, TRMT9B, TRPC1, TSGA10, TSPAN5, TTC14, TTC17, TTC3, TUBE1, TUT4, UBE2H, UBE3A, UBE3C, UBXN4, UFL1, UGGT2, UHRF2, ULK3, ULK4, UMAD1, UNC13B, UNC13C, UNC5C, UNC80, UPF3A, UPP2, UQCC2, UQCRC2, UQCRH, USO1, USP15, USP32, USP47, UVSSA, VAT1L, VAV3, VCP, VEZT, VGF, VPS13C, VPS41, VPS4B, VPS53, VPS54, VPS8, VSTM2B, VWA8, VWC2, WASF1, WBP2NL, WDPCP, WDR12, WDR17, WDR19, WDR27, WIPF3, WLS, WNK2, WRN, WSB1, WWP1, XKR4, XPA, XPC, XPO1, XRN1, XRRA1, YJU2B, YME1L1, YWHAZ, ZBTB1, ZBTB11, ZC3H12C, ZC3H14, ZC3H15, ZC3H8, ZCCHC7, ZDHHC17, ZDHHC2, ZDHHC21, ZEB2, ZER1, ZFYVE16, ZFYVE9, ZMAT1, ZMYND11, ZNF133, ZNF155, ZNF195, ZNF197, ZNF248, ZNF251, ZNF345, ZNF385B, ZNF385D, ZNF420, ZNF439, ZNF44, ZNF518A, ZNF528, ZNF529, ZNF540, ZNF573, ZNF638, ZNF654, ZNF658, ZNF667, ZNF708, ZNF737, ZNF780B, ZNF782, ZNF804A, ZNF827, ZNF883, ZRANB2, ZRANB3, ZSCAN18, ZZEF1
Column: DataSheet4.XLSX-9-SLC26A3
Caption: Click here for additional data file

Genes (16): ADM, ATF3, BAG3, CRYAB, EMP1, GADD45B, HSPA1A, HSPA1B, HSPB1, HSPH1, JUN, MAFF, PPP1R15A, SERPINH1, SLC14A1, TIPARP
Column: DataSheet4.XLSX-10-DNAJB1
Caption: Click here for additional data file

Genes (976): ABCA2, ABCD4, ABHD2, ABHD3, ABI1, ABI3BP, ACACA, ACAP3, ACER3, ACTB, ACTN1, ACTR2, ADD1, ADGRB3, ADGRL1, ADGRV1, ADK, AFDN, AGBL4, AGL, AGPAT4, AGTPBP1, AHCYL2, AHDC1, AHI1, AKAP7, AKAP9, AKT3, ALCAM, ALPK1, AMER2, AMMECR1, AMY2B, ANAPC16, ANK2, ANKAR, ANKRD10, ANKRD11, ANKRD17, ANKRD26, ANKRD44, ANKS1A, ANKS1B, ANO3, ANO4, ANOS1, ANXA11, APC, APOE, APOLD1, APOO, APPL2, ARFGEF3, ARGLU1, ARHGAP24, ARHGAP26, ARHGAP32, ARHGEF11, ARHGEF12, ARHGEF4, ARID4B, ARID5B, ARL13B, ARMC3, ARMCX4, ARMH4, ARNT2, ARPP19, ARPP21, ASAP2, ASCC3, ASTN2, ATAD1, ATF7IP2, ATL2, ATP10D, ATP1B1, ATP1B3, ATP2B1, ATP2B2, ATP2B4, ATP8A1, ATRNL1, ATRX, ATXN1, BAIAP2, BAIAP2L2, BASP1, BAZ2B, BBS2, BCR, BEX3, BICD1, BIN1, BIRC6, BLTP1, BNIP3L, BOD1L1, BRAF, BRINP1, BRWD1, BTBD8, C10orf90, C11orf58, C8orf34, CACHD1, CACNA1A, CACNA1C, CACNA1D, CACNA2D3, CACNB2, CADM1, CADM2, CALM1, CALN1, CAMK1D, CAMK4, CAMKMT, CAMSAP2, CAMTA1, CAPS2, CARMIL1, CARS1, CASD1, CASTOR2, CAT, CC2D2A, CCDC102B, CCDC14, CCDC171, CCDC191, CCDC3, CCDC66, CCDC7, CCDC82, CCDC85A, CCDC85C, CCNC, CCND3, CCNY, CCSER1, CCSER2, CD46, CD47, CD81, CDH12, CDH2, CDH20, CDHR3, CDK13, CDK18, CDK19, CDR2, CELF2, CEP112, CEP126, CEP170, CEP350, CERCAM, CERS4, CERS6, CFAP221, CFAP44, CFLAR, CHD9, CHN1, CHST11, CHST15, CISD1, CKB, CLASP1, CLASP2, CLEC16A, CLIP2, CLMN, CLYBL, CMC2, CMIP, CNTN3, CNTNAP3B, CNTNAP4, COBL, COL19A1, COX7C, CPEB2, CPEB3, CPLANE1, CPNE8, CRB1, CRK, CRYAB, CRYL1, CSMD1, CSMD3, CST3, CTNNA2, CTNNA3, CTTNBP2, CUL1, CYFIP1, CYP7B1, CYTH1, DCDC1, DDX17, DDX18, DDX24, DDX5, DEAF1, DECR1, DENND1B, DENND4A, DENND4C, DENND5B, DENR, DGKB, DGKD, DGKG, DGKI, DHFR, DHX29, DHX36, DIP2B, DIP2C, DKK3, DLG2, DLGAP2, DNAAF9, DNAJB14, DNAJB2, DNAJC5, DNAJC6, DNM1L, DNMT3A, DOCK10, DOCK5, DOK6, DPH6, DPP10, DPY19L2, DPYD, DPYSL5, DSCAM, DSCAML1, DST, DTNB, DYNC2H1, DYNC2I1, DYNC2LI1, DYNLL1, DYNLT1, DZIP3, ECE1, EDIL3, EEF1A1, EEIG1, EFCAB6, EFHD1, EFR3B, EGFR, EHMT1, EID1, EIF4A2, EIF5, ELF2, ELL2, ELP4, EML4, ENOSF1, ENOX1, EPB41L2, EPC1, EPHB1, ERC1, ERCC8, ESRRG, ETFDH, ETV1, EVL, EXOC1, EXOC7, EXTL2, FAM13A, FAM184A, FAM20C, FAM219A, FAR1, FARP1, FAT3, FBXL2, FBXL4, FBXL7, FBXO42, FEZ2, FGD4, FIGN, FLRT2, FMN2, FMNL2, FNBP4, FNDC3A, FOXK2, FOXN3, FOXP1, FOXP2, FRMD4A, FRMD4B, FRY, FRYL, FTCDNL1, FTH1, FTL, FUS, FUT9, GAB1, GALNT1, GALNT13, GALNT7, GAPDH, GAS7, GCC2, GFAP, GFPT2, GLCCI1, GMDS, GNG7, GNPTAB, GOLGA4, GOLGA8A, GOLGA8B, GPATCH2, GPATCH2L, GPATCH8, GPBP1, GPC5, GPC6, GPCPD1, GPHN, GPI, GPM6A, GPR155, GRAMD1B, GRAMD1C, GRIA2, GRIA4, GRID1, GRID2, GRK3, GRK5, GRM3, GRM5, GSE1, H3-3B, HECTD1, HECTD2, HERC1, HERC4, HES4, HIF1A, HIF3A, HK1, HLTF, HMGN1, HNRNPC, HNRNPDL, HNRNPU, HS3ST5, HSD17B12, HSD17B4, HSP90AA1, HSP90AB1, HSP90B1, HSPH1, ICA1, ICA1L, IFT88, IGF1R, IL1RAPL1, IMMP1L, IMMP2L, INF2, INO80D, INPP5A, INSR, INTU, IQCJ-SCHIP1, IQSEC1, IRS2, ITFG1, ITGA9, ITPR1, ITSN1, JAKMIP2, JAKMIP3, JMJD1C, KANK1, KANSL1, KANTR, KAT2B, KATNIP, KAZN, KBTBD12, KCNIP1, KCNIP4, KCNMB4, KCTD16, KDM4B, KIAA0319L, KIAA0825, KIAA1217, KIF1A, KIF1B, KIF3A, KIF5C, KIFAP3, KIRREL3, KLF12, KLHL23, KLHL24, KLHL28, KMT2C, KMT2E, KMT5B, L3MBTL4, LAMA2, LARGE1, LCLAT1, LCOR, LDAH, LDB2, LDLRAD4, LENG8, LETMD1, LGR4, LHFPL2, LINGO1, LMBRD1, LMLN, LMO3, LMTK1, LPGAT1, LPIN1, LPP, LRP1, LRP1B, LRP6, LRPAP1, LRRC1, LRRC49, LRRC7, LRRFIP1, LRRFIP2, LRRN1, LTN1, LUC7L3, LYST, MACF1, MAD1L1, MAGI1, MAGI2, MAML2, MAML3, MAN1A2, MAN1C1, MAP1A, MAP2, MAP3K14, MAP4K4, MAP4K5, MAP7, MAP9, MAPK8, MAPRE2, MARCHF7, MARK4, MB21D2, MBNL1, MBNL2, MBOAT7, MBP, MCF2L, MCF2L2, MCTP1, MDGA2, MDH1, MED12L, MERTK, MFF, MGAT5, MGRN1, MGST1, MIB1, MICAL3, MMP16, MNAT1, MOB3B, MOBP, MON2, MPDZ, MPHOSPH8, MPPED2, MRAS, MRPS16, MRPS5, MRPS6, MSH3, MT-ATP6, MT-ATP8, MT-CO1, MT-CO2, MT-CO3, MT-CYB, MT-ND1, MT-ND2, MT-ND3, MT-ND4, MT-ND4L, MT-ND5, MTERF1, MTERF4, MTF2, MTHFD1L, MTMR1, MTUS1, MVB12B, MYCBP2, MYEF2, MYO1D, MYO5C, MYO9A, MYRIP, N4BP2L2, NAA16, NAALADL2, NAIP, NALF1, NAPEPLD, NAV2, NAV3, NBEA, NCAM1, NCAM2, NCOA7, NCOR1, NCS1, NDRG2, NEDD4L, NEGR1, NF1, NFASC, NFAT5, NFE2L2, NFIA, NFKBIZ, NIN, NIPBL, NKAIN2, NKTR, NLGN1, NMD3, NOVA1, NPAS3, NPEPPS, NPL, NRCAM, NRDC, NRXN3, NSD3, NTM, NTNG1, NTRK2, NTRK3, NUFIP2, NXN, OGA, OLA1, ORC3, OSBP2, OSBPL6, OTUD7A, PAG1, PARD3, PARD3B, PARG, PCCA, PCDH7, PCDH9, PCGF5, PCM1, PCNX2, PCNX4, PCP4, PCSK1N, PCSK6, PDCD6IP, PDCD7, PDE10A, PDE1C, PDE4B, PDE4D, PDE4DIP, PDE5A, PDE7B, PDE8A, PDLIM5, PDXDC1, PDZD2, PEAK1, PEBP1, PENK, PER3, PEX5L, PGP, PHACTR1, PHIP, PHLPP1, PHYKPL, PIAS1, PIAS2, PIBF1, PIGN, PIK3C2A, PITPNC1, PITPNM2, PJA2, PKN2, PKNOX2, PKP4, PLCB4, PLCG2, PLEC, PLPP1, PLPPR1, PLXDC2, PMEPA1, PMS1, PNISR, PNN, POLI, PPARD, PPFIA2, PPIP5K2, PPM1B, PPM1K, PPP1R12A, PPP1R12B, PPP1R9A, PPP6R3, PREX2, PRKAG2, PRKCB, PRKD1, PRKN, PRMT2, PRP4K, PRRC2C, PSAP, PSD3, PSMA1, PTGES3, PTK2, PTOV1, PTPDC1, PTPN5, PTPRD, PTPRE, PTPRG, PTPRJ, PTPRK, PTPRM, QKI, RAB11A, RAB27A, RALGAPA1, RALGAPA2, RANBP9, RANGAP1, RAPGEF1, RAPGEF5, RAPH1, RASA1, RASA2, RASAL2, RASGEF1B, RAVER2, RB1CC1, RBAK-RBAKDN, RBFOX1, RBM25, RBM33, RBM39, RDX, REEP5, RERG, REV3L, RFX4, RGS12, RHOBTB3, RIC3, RIMKLB, RIMS2, RIN2, RNF111, RNF130, RNF150, RNF220, RNH1, RNMT, RNPC3, ROBO1, ROBO2, ROCK2, RORA, RPL14, RPL15, RPL30, RPS23, RPS24, RPS25, RPS6KA2, RPS6KA3, RPS6KA5, RSRP1, RTN4, RUFY3, RYK, RYR2, RYR3, SAMD12, SARAF, SASH1, SAT1, SAT2, SBF2, SCAPER, SCD5, SCFD2, SCG3, SCG5, SCLT1, SCN1A, SCP2, SDCBP, SEC62, SECISBP2, SECISBP2L, SEMA3C, SEMA4B, SENP6, SENP7, SESTD1, SETX, SFMBT2, SFPQ, SFXN5, SGCD, SGCE, SGIP1, SGK1, SGK3, SH3RF1, SH3RF3, SHC3, SIK2, SIK3, SIPA1L1, SKIC8, SLC12A2, SLC22A23, SLC24A2, SLC25A29, SLC25A36, SLC25A37, SLC27A6, SLC30A10, SLC35D4, SLC39A11, SLC44A1, SLC6A1, SLCO3A1, SLIT2, SLX4IP, SMARCA2, SMCHD1, SMG1, SMIM8, SMURF1, SMYD3, SNAP25, SNCA, SNRNP70, SNX14, SNX29, SNX3, SOBP, SON, SORBS1, SORCS2, SORL1, SOX5, SPAG1, SPATA6, SPATA7, SPECC1, SPIDR, SPIN1, SPOCK1, SPOCK3, SPON1, SPRED1, SPTAN1, SRCIN1, SRGAP1, SRGAP3, SRSF10, SRSF11, SRSF5, SRSF7, SSBP2, SSBP3, ST18, ST3GAL5, ST3GAL6, ST6GALNAC3, STARD3, STAT3, STAU2, STRBP, STRIP2, SUCO, SUGP2, SUMF1, SYNDIG1, SYNE1, SYT11, SYT14, TAC1, TAF15, TAF1D, TANC1, TANC2, TARBP1, TAX1BP1, TBC1D19, TBC1D5, TBCD, TCF25, TCF4, TCF7L1, TDRD3, TECR, TEFM, TENM4, TERF1, TERF2IP, TF, TFDP2, THRB, THSD4, TIAM1, TIAM2, TIMP3, TJP1, TLE4, TLN2, TMCC1, TMEM132C, TMEM144, TMEM163, TMEM232, TMEM38A, TMSB4X, TMTC1, TMTC2, TNPO1, TNR, TNRC6A, TNRC6B, TNXB, TOGARAM1, TOGARAM2, TPCN1, TPT1, TRA2A, TRIM9, TRIO, TRIP12, TRMT10B, TRPC1, TRPM7, TRPS1, TSC22D1, TSHZ2, TSLIG1, TSPAN7, TTC14, TTC17, TTC7B, TTC8, TUBA1A, TUT4, U2SURP, UBA6, UBE2D3, UBE2J1, UBE2R2, UBE4B, UBR2, UBR5, UCHL1, UGGT2, UHRF2, UMAD1, UNC5C, UNC79, UNC80, UPF3A, UPP2, UQCRB, UQCRC2, URI1, USO1, USP15, USP32, USP34, USP36, USP47, USP54, UST, VDAC3, VPS13C, WASHC3, WDFY3, WDPCP, WDR17, WDR35, WNK1, WRN, WSB1, WWOX, WWP1, XPO1, XRCC5, YARS1, YME1L1, YTHDC2, ZBTB1, ZBTB20, ZC2HC1A, ZCCHC7, ZDHHC17, ZDHHC21, ZEB1, ZER1, ZFHX4, ZFYVE16, ZHX3, ZMAT1, ZMYM2, ZNF207, ZNF248, ZNF280D, ZNF292, ZNF302, ZNF326, ZNF385D, ZNF518A, ZNF521, ZNF536, ZNF638, ZNF652, ZNF680, ZNF708, ZNRF3, ZRANB2, ZRANB3, ZSWIM6
Column: DataSheet4.XLSX-11-SLC26A3
Caption: Click here for additional data file

Genes (684): ABCA2, ABCD4, ABHD3, ACACA, ACAP3, ACER3, ACOT11, ACTR2, ADAMTS17, ADAMTS9, ADCY2, ADGRB3, ADGRL1, ADGRL3, ADK, AEBP2, AGBL4, AGO2, AGTPBP1, AHCYL2, AHI1, AKAP7, AKAP9, ALCAM, ALK, AMER2, ANK2, ANK3, ANKAR, ANKRD11, ANKRD17, ANKRD26, ANKRD29, ANKUB1, ANOS1, APC, APOE, APOO, APPL2, ARGLU1, ARHGAP24, ARHGAP29, ARHGEF11, ARMCX4, ARPP21, ATF7IP2, ATP10D, ATP1B1, ATP1B3, ATP2B2, ATP5PF, ATP8B1, ATRNL1, B2M, B3GNT5, BACH1, BAIAP2L2, BCAS3, BCL2, BCL2L14, BCL6, BEX3, BIRC6, BLTP1, BMPR1B, BOD1L1, BRWD1, BTBD8, C11orf58, C8orf34, CABLES1, CACNA2D3, CADM1, CADM2, CALM1, CASTOR2, CC2D2A, CCDC14, CCDC171, CCDC191, CCDC66, CCDC7, CCDC82, CCND3, CCSER1, CCSER2, CDC14B, CDH12, CDH13, CDH20, CELF2, CFAP221, CFAP70, CHCHD2, CHD9, CHN1, CLHC1, CLIP2, CLMN, CMC2, CMIP, CNTN1, CNTN3, CNTNAP2, CNTNAP3B, COL19A1, COL5A2, COX4I1, COX7C, COXFA4, CPE, CPLANE1, CPNE8, CPQ, CRB1, CREB5, CRLF3, CSGALNACT1, CSMD1, CSMD3, CSNK1A1, CST3, CTNND2, CTSL, CTTNBP2, CTXND1, CYFIP1, DCAF5, DCC, DCUN1D4, DDAH1, DDX18, DDX24, DDX5, DECR1, DENND1A, DENND1B, DGKB, DGKG, DGKI, DHFR, DHRSX, DHX29, DHX36, DKK3, DLG2, DLGAP2, DMD, DNAJB1, DNAJB14, DNAJB2, DNM1L, DOCK4, DOK6, DPH6, DPY19L2, DPYD, DSCAM, DST, DTNA, DYNC2H1, DYNC2I1, DYNC2LI1, DYRK1A, DZIP3, EFCAB6, EGFR, EID1, EIF1, EIF4A2, EIF5, ELF2, ELMO1, ELP4, EML2, ENAH, ENOSF1, EPS8, ERBB4, ERCC8, ESRRG, ETFDH, EXOC1, FAM168A, FAM184A, FARP1, FBN1, FBXL4, FEZ2, FGF14, FGFR2, FHIT, FILIP1L, FLOT2, FLRT2, FMNL2, FNDC3A, FNDC3B, FOXN3, FOXP1, FRMD4A, FRMD4B, FRMD5, FRY, FTH1, FTL, FUT9, FXR1, GAB1, GABRB1, GALNT1, GALNT13, GALNT2, GAPDH, GBE1, GCC2, GDAP1, GFAP, GLCCI1, GNAQ, GOLGA4, GOLGA8A, GOLGA8B, GPATCH2, GPATCH2L, GPATCH8, GPC6, GPCPD1, GPHN, GPM6A, GPT2, GRAMD1B, GRIA2, GRID1, GRK5, GRM3, GRM7, H3-3B, HDAC9, HECTD2, HERC1, HERPUD1, HFM1, HIBCH, HINT1, HIP1, HLTF, HMGB1, HMGN1, HMGN2, HNRNPDL, HPSE2, HSD17B12, HSP90AA1, HSP90AB1, HSP90B1, HSPA1B, HSPA5, HSPB1, HSPD1, HSPH1, ICA1, ICA1L, IFNGR2, IL1RAPL1, IL7, INF2, INO80D, INTU, IQCJ-SCHIP1, ITFG1, ITPKB, ITPR2, JAKMIP2, JMJD1C, KCND2, KCNIP4, KCNJ3, KCNMB4, KCTD16, KCTD8, KIAA0319, KIAA0319L, KIAA0825, KIAA1217, KIAA1958, KIFAP3, KLF12, KLHL23, KLHL28, KLHL32, KLRD1, KMT5B, L3MBTL4, LCOR, LDAH, LDB2, LDLRAD4, LENG8, LHFPL6, LINGO1, LMBRD1, LMO3, LMTK1, LPGAT1, LPIN1, LPP, LRCH1, LRP4, LRP6, LRRC1, LRRC49, LRRC4C, LRRC7, LSAMP, LTBP1, LYST, MAGI1, MAGI2, MAN1A1, MAN1A2, MAN1C1, MAN2A1, MAP3K5, MAPK10, MAPK8, MAPRE2, MARCHF3, MARCHF7, MARCKSL1, MBNL2, MBOAT7, MCF2L2, MCTP1, MDGA2, MDH1, MED12L, MIB1, MMP16, MOB3B, MOBP, MON2, MPDZ, MPHOSPH8, MRPS16, MSH3, MT-ATP6, MT-ATP8, MT-CO1, MT-CO2, MT-CO3, MT-CYB, MT-ND1, MT-ND2, MT-ND3, MT-ND4, MT-ND4L, MT-ND5, MTERF1, MTERF4, MTHFD1L, MTMR1, MYCBP2, MYO16, MYO9A, MYRIP, NAA16, NAALADL2, NACA, NALF1, NAV1, NAV2, NAV3, NBEA, NCKAP5, NDRG2, NDUFA12, NEGR1, NF1, NFE2L2, NFIB, NIN, NIPBL, NKAIN2, NKTR, NLGN1, NMD3, NPAS3, NPEPPS, NRBP2, NRCAM, NRDC, NRG3, NRXN1, NRXN3, NSD3, NTM, NTRK2, OGA, OLA1, ORC3, ORMDL1, OSBPL3, OSBPL6, PACS1, PCCA, PCDH7, PCDH9, PCGF5, PCLO, PCM1, PCNX2, PCNX4, PCP4, PDCD6IP, PDCD7, PDE10A, PDE1A, PDE1C, PDE4B, PDE4DIP, PDE5A, PDE7B, PDE8A, PDXDC1, PDZD2, PDZRN3, PDZRN4, PEBP1, PGP, PHACTR3, PHIP, PHYKPL, PIAS2, PIBF1, PIEZO2, PIK3C2A, PIK3CA, PIP5K1B, PITPNC1, PJA2, PKN2, PKP4, PLCB4, PLCE1, PLCG2, PLCXD3, PLPPR1, PLXDC2, PMS1, PNISR, PNN, PNPLA6, PPFIA2, PPIP5K2, PPM1B, PPP1R10, PPP1R12B, PPP1R9A, PPP2R2B, PPP2R3A, PRIMPOL, PRKCA, PRKD1, PRKG1, PRMT2, PRP4K, PSAP, PSMA1, PSMA3, PTGES3, PTK2, PTOV1, PTPDC1, PTPN13, PTPRD, PTPRE, PTPRG, PTPRK, PTPRM, PTPRZ1, RAB11A, RAB27A, RABGAP1L, RALGAPA1, RANBP17, RANGAP1, RAPGEF4, RASA2, RASAL2, RASGEF1B, RBFOX1, RBM25, RBM39, RCN2, RDX, REV3L, RFTN1, RFX3, RHOBTB3, RIC3, RIMKLB, RIMS2, RNF130, RNF150, RNF19A, RNF220, RNH1, RNMT, RNPC3, ROBO1, ROBO2, RORA, RPL14, RPL15, RPL19, RPL23A, RPL24, RPL29, RPL30, RPL35A, RPL41, RPL5, RPL6, RPS19, RPS23, RPS24, RPS27A, RPS4X, RPS6KA2, RPS6KA5, RPS7, RSRP1, RTN1, RTN4, RYR2, SAMD12, SAMD4A, SARAF, SASH1, SAT1, SAT2, SBF2, SCAPER, SCFD2, SCG2, SCLT1, SDK1, SECISBP2, SELENOS, SENP7, SERF2, SETX, SFMBT2, SGCD, SGIP1, SH3GLB1, SHC3, SHISA6, SIK3, SIPA1L1, SIPA1L3, SLC16A9, SLC24A2, SLC25A36, SLC25A37, SLC27A6, SLC30A10, SLC35D4, SLC9A9, SLCO3A1, SLIT2, SMARCA2, SMCHD1, SMYD3, SNAP25, SNCA, SNRNP70, SON, SORBS1, SOX6, SPAG1, SPARCL1, SPATA6, SPATS2L, SPIDR, SPIN1, SPOCK1, SPOCK3, SRP14, SRSF11, SRSF5, SRSF7, ST18, ST3GAL5, ST3GAL6, ST7, STAU2, STK3, STK33, STRBP, SUCO, SUMF1, SYNDIG1, SYNPO2, SYT14, TAF1D, TANC2, TAOK3, TARBP1, TBCA, TBCD, TCF25, TCF4, TEFM, TENM4, TERF1, TERF2IP, TFRC, TGFBR3, THRB, THSD4, TIMP2, TIMP3, TLE4, TMCC1, TMEM132C, TMEM184B, TMEM232, TMSB4X, TMTC2, TNRC6A, TNRC6C, TOGARAM1, TOGARAM2, TOX, TPT1, TRIM9, TRIO, TRPC1, TSHZ1, TTC14, TTC17, TUBB2A, TUT4, UGGT2, UHRF2, UMAD1, UNC5C, UNC80, UPF3A, UPP2, UQCR10, UQCRC2, USO1, USP15, USP32, USP47, VPS13C, WDPCP, WDR17, WRN, WSB1, WWP1, XPO1, YME1L1, ZBTB1, ZCCHC7, ZDHHC14, ZDHHC17, ZDHHC21, ZER1, ZFYVE16, ZMAT1, ZNF248, ZNF273, ZNF385D, ZNF516, ZNF518A, ZNF638, ZNF704, ZNF708, ZRANB2, ZRANB3
Column: DataSheet4.XLSX-12-SLC26A3
Caption: Click here for additional data file

Paper: PMC8554124 (part 15 of 20)
